Paper: PMC11814514
Gene lists read by software from the paper's tables and supplementary files (Rummagene). Names were converted to human gene symbols, whatever the organism studied; row order is not kept.

Column: BLOODA_ADV-2024-013267-mmc1.pdf-3-Antigen
Genes (12): CD4, NCAM1, CXCR5, CCR4, CD8A, CD27, CCR6, CD28, B3GAT1, IL7R, CD38, CXCR3

Column: BLOODA_ADV-2024-013267-mmc1.pdf-5-Antigen
Genes (12): SELL, IL7R, CD4, NCAM1, CCR6, CTLA4, CXCR5, CD19, CXCR3, CD40LG, CCR7, CD8A
